Gene lists read by software from the paper's tables and supplementary files (Rummagene). Names were converted to human gene symbols, whatever the organism studied; row order is not kept.

Genes (67): REEP2, ERLIN1, C19orf12, AP4S1, DDHD2, TFG, REEP1, ARSI, PNPLA6, AP4E1, SPG21, ZFR, CYP2U1, OPA1, ALDH3A2, AP4M1, NIPA1, MAG, RAB3GAP2, OPA3, DDHD1, GJC2, ERLIN2, CCT5, SPAST, RTN2, BSCL2, ALS2, IBA57, PGAP1, VPS37A, ZFYVE26, CYP7B1, PLP1, FA2H, AMPD2, ARL6IP1, HSPD1, SPG7, ENTPD1, SPART, CPT1C, FARS2, FLRT1, SPG11, AP5Z1, GRID2, KIF1C, NT5C2, WASHC5, ATP13A2, AP4B1, L1CAM, SLC16A2, USP8, KIF1A, TECPR2, SLC33A1, MTRFR, B4GALNT1, ALDH18A1, GBA2, WDR48, ATL1, KIF5A, ZFYVE27, CAPN1
Column: 40035_2019_157_MOESM1_ESM.docx-0-Gene
Caption: customized panel (Roche, Madison, USA) of genes related to HSP was designed (Additional file **1**)  Table S1. Detailed information of targeted genes included in the panel. (DOCX 42 kb)

Genes (61): IBA57, RTN2, AP4M1, B4GALNT1, KIF5A, NT5C2, FARS2, CYP2U1, ATP13A2, FA2H, ATL1, ARL6IP1, HSPD1, DDHD1, SPG7, PGAP1, ZFR, ALDH3A2, TFG, AMPD2, SPART, WDR48, GBA2, ERLIN1, PLP1, AP5Z1, BSCL2, DDHD2, ALS2, SPAST, ZFYVE26, VPS37A, ENTPD1, CAPN1, SPG21, AP4E1, AP4B1, REEP1, FLRT1, PNPLA6, MARS1, ARSI, MAG, MTRFR, KIF1C, NIPA1, GJC2, USP8, WASHC5, ZFYVE27, AP4S1, ERLIN2, RAB3GAP2, REEP2, CPT1C, L1CAM, ALDH18A1, KIF1A, C19orf12, SPG11, SLC33A1
Column: 40035_2019_157_MOESM1_ESM.docx-0-Subtype
Caption: customized panel (Roche, Madison, USA) of genes related to HSP was designed (Additional file **1**)  Table S1. Detailed information of targeted genes included in the panel. (DOCX 42 kb)

Paper: PMC6593507
